Paper: PMC11821798
Source: Rummagene, which extracts columns of genes from supplementary tables. Genes are given as human symbols even where the study used another organism, and not in the table's order.

Column: 204_2024_3931_MOESM1_ESM.docx-3-gene_name
Genes (9): SUFU, ACTB, PPIA, PTCH1, PTCH2, GLI3, SMO, GLI1, CDC73
